Paper: PMC11018267
Gene lists read by software from the paper's tables and supplementary files (Rummagene). Names were converted to human gene symbols, whatever the organism studied; row order is not kept.

Column: v1.xml-Table_2-Unnamed_0
Genes (27): AKTIP, CCN2, COL15A1, CXCL1, CXCL12, ENPP2, FLT4, HEY1, HPRT1, HSP90AA1, ID1, IL12A, IL1B, JAG1, KDR, MAPK3, MMP14, NRG1, PDCD1, PDGFRB, PIDD1, PRL, PROX1, TGFA, TGFB2, TIMP1, VEGFC
